Source: Rummagene, which extracts columns of genes from supplementary tables. Genes are given as human symbols even where the study used another organism, and not in the table's order.

Genes (227): ABCB4 ABCC2 ACTG2 ACVR1 ADGRE3 ADGRF5 AFF3 AFP AGXT AIM2 AOC3 APBA2 APOA1 APOC1 APOC2 ARHGAP9 ASB4 AXIN1 B3GALT5 BCL2A1 BCR BLK BMPR1A BRCA1 C4B CCKAR CCL3 CCN2 CD1A CD81 CDH17 CHD2 CHI3L2 CLDN4 CPA4 CREBBP CRIPTO CSF1R CSF2 CSF3 CTLA4 CTSD CXCL9 CYP2E1 DCN DDIT3 DDR1 DDR2 DES DIO3 DIRAS3 DLC1 DMP1 DNAJC15 DSC2 DSG1 EDNRB EFNB3 EGF EPHA8 EPHX1 ERCC3 EVI2A FANCA FASTK FER FGF1 FGF6 FGF7 FGFR4 FGR FOLR1 FRK GABRA5 GABRG3 GFAP GLI2 GLI3 GML GNAS GNG7 HDAC7 HGF HLA-DOA HLA-DOB HLA-DPB1 HLA-DQA2 HOXA5 HSPA2 HTR2A IAPP IFNG IGF1 IKZF1 IL12B IL13 IL18BP IL1A IL1B IL1RN IL2 IL3 IL4 INS ITGA6 ITK JAK3 KLK11 KRT1 KRT13 KRT5 LCK LCN2 LEFTY2 LIG3 LIMK1 LMTK1 LRRC32 LRRK1 LTA MAD2L1 MAGEL2 MAP3K8 MAPK10 MAPK4 MAPK9 MAS1 MBD2 MC2R MKRN3 MMP1 MMP19 MMP3 MMP8 MMP9 MOS MPO MSH2 MSH3 MST1R MUSK NAT2 NBL1 NDN NID1 NKX3-1 NNAT NOS2 NOS3 NOTCH4 NPR2 NTRK1 NUCLEOLIN P2RX7 PADI4 PARP1 PEG3 PGR PI3 PIK3R1 PLA2G2A PLAAT1 PLAGL1 PLAT PLG PMP22 PRDM2 PROM1 PRSS1 PRSS50 PRSS8 PSCA PTH1R PTK6 PTPRH RAD50 RARRES1 RHOH RIPK1 RUNX3 S100A12 S100A2 S100A4 SERPINA5 SERPINB2 SERPINB5 SFN SFTPA1 SFTPB SFTPC SFTPD SGCE SIN3B SLC14A1 SLC22A2 SLC67A1 SNCG SNRPN SNURF SOD3 SPI1 SRC TDG TFDP1 TFF1 TFF2 TGFB1 TGFB3 THPO TIMP3 TMPRSS4 TNF TNFRSF10C TNFRSF1A TRDMT1 TRIM29 TRPM5 UGT1A1 UGT1A7 USP29 WEE1 WNT8B WRN XRCC1 XRCC2 ZIM3 ZP3
Column: pone.0003294.s014.xls-hypermethylated_CD34-SYMBOL
Caption: progenitors. We identified 362 significantly hypermethylated sequences in the CD34+ cells (array signal>0.7) ( **Table S6**)  Genes that are hypermethylated in CD34+ hematopoietic stem cell progenitors. Methylation levels from the Illumina array are reported.(0.39 MB XLS)  Click here for additional data file

Genes (210): ABCB4 ABCC2 ACTG2 ACVR1 ADGRE3 ADGRF5 AFF3 AFP AGXT AIM2 AOC3 APBA2 APOA1 APOC1 APOC2 ARHGAP9 ASB4 AXIN1 B3GALT5 BCL2A1 BCR BLK BMPR1A BRCA1 C4B CCKAR CCL3 CD1A CDH17 CHD2 CHI3L2 CLDN4 CPA4 CREBBP CSF1R CSF2 CTLA4 CTSD CXCL9 CYP2E1 DCN DDR2 DES DIRAS3 DLC1 DMP1 DNAJC15 DSC2 DSG1 EDNRB EGF EPHA8 EPHX1 ERCC3 EVI2A FANCA FER FGF1 FGF6 FGF7 FGFR4 FGR FOLR1 FRK GABRA5 GABRG3 GFAP GLI2 GLI3 GML GNAS GNG7 HDAC7 HGF HLA-DOA HLA-DOB HLA-DPB1 HLA-DQA2 HOXA5 HSPA2 HTR2A IAPP IFNG IGF1 IKZF1 IL12B IL13 IL18BP IL1A IL1B IL1RN IL2 IL3 IL4 INS ITGA6 ITK JAK3 KLK11 KRT1 KRT13 KRT5 LCK LCN2 LEFTY2 LIMK1 LMTK1 LRRC32 LRRK1 LTA MAD2L1 MAGEL2 MAP3K8 MAPK10 MAPK4 MAPK9 MAS1 MBD2 MC2R MKRN3 MMP1 MMP19 MMP3 MMP8 MMP9 MOS MPO MSH2 MSH3 MST1R MUSK NAT2 NBL1 NDN NID1 NKX3-1 NNAT NOS2 NOS3 NOTCH4 NTRK1 NUCLEOLIN P2RX7 PADI4 PARP1 PEG3 PGR PI3 PIK3R1 PLA2G2A PLAAT1 PLAGL1 PLG PMP22 PRDM2 PROM1 PRSS1 PRSS50 PSCA PTH1R PTK6 PTPRH RHOH RIPK1 RUNX3 S100A12 S100A2 S100A4 SERPINA5 SERPINB2 SERPINB5 SFN SFTPA1 SFTPB SFTPC SFTPD SGCE SIN3B SLC14A1 SLC22A2 SLC67A1 SNCG SNRPN SNURF SOD3 SPI1 SRC TDG TFF1 TFF2 TGFB1 TGFB3 THPO TIMP3 TMPRSS4 TNF TNFRSF10C TNFRSF1A TRIM29 TRPM5 UGT1A1 UGT1A7 USP29 WEE1 WNT8B WRN XRCC1 XRCC2 ZIM3 ZP3
Column: pone.0003294.s014.xls-Hypermethylated_CD34_hESCs-SYMBOL

Genes (197): ABCB4 ABCC2 ACTG2 ACVR1 ADGRE3 ADGRF5 AFF3 AFP AGXT AIM2 AOC3 APBA2 APOA1 APOC2 ARHGAP9 ASB4 AXIN1 B3GALT5 BCL2A1 BCR BLK C4B CCKAR CCL3 CCN2 CD1A CD81 CDH17 CHD2 CHI3L2 CPA4 CREBBP CRIPTO CSF1R CSF2 CSF3 CTLA4 CYP2E1 DCN DDIT3 DDR1 DDR2 DES DIO3 DIRAS3 DMP1 DNAJC15 DSC2 DSG1 EDNRB EFNB3 EGF EPHA8 EPHX1 ERCC3 EVI2A FANCA FASTK FER FGF1 FGF6 FGF7 FGFR4 FGR FOLR1 FRK GABRG3 GFAP GLI2 GLI3 GML GNAS GNG7 HDAC7 HGF HLA-DOA HLA-DOB HLA-DPB1 HLA-DQA2 HOXA5 HSPA2 HTR2A IFNG IKZF1 IL12B IL13 IL18BP IL1A IL1B IL1RN IL2 IL3 IL4 INS ITGA6 ITK JAK3 KLK11 KRT13 KRT5 LCK LCN2 LEFTY2 LIMK1 LMTK1 LRRC32 LRRK1 LTA MAGEL2 MAP3K8 MAPK10 MAPK9 MAS1 MBD2 MC2R MKRN3 MMP1 MMP19 MMP3 MMP8 MMP9 MOS MPO MSH2 MSH3 MST1R MUSK NAT2 NBL1 NID1 NKX3-1 NNAT NPR2 NTRK1 NUCLEOLIN P2RX7 PADI4 PARP1 PEG3 PIK3R1 PLA2G2A PLAAT1 PLAGL1 PLAT PLG PMP22 PRDM2 PRSS50 PRSS8 PSCA PTH1R PTPRH RARRES1 RHOH RIPK1 RUNX3 S100A12 S100A4 SERPINA5 SERPINB2 SERPINB5 SFN SFTPA1 SFTPD SGCE SIN3B SLC14A1 SLC22A2 SLC67A1 SNCG SNRPN SNURF SOD3 SPI1 SRC TFF1 TFF2 TGFB1 TGFB3 THPO TIMP3 TMPRSS4 TNF TNFRSF10C TNFRSF1A TRDMT1 TRIM29 TRPM5 UGT1A1 UGT1A7 USP29 WEE1 WNT8B WRN XRCC1 XRCC2 ZIM3
Column: pone.0003294.s014.xls-Hypermethylated_CD34_CCLs-SYMBOL

Genes (183): ABCB4 ABCC2 ACTG2 ACVR1 ADGRE3 ADGRF5 AFF3 AFP AGXT AIM2 AOC3 APBA2 APOA1 APOC2 ARHGAP9 ASB4 AXIN1 B3GALT5 BCL2A1 BCR BLK C4B CCKAR CCL3 CD1A CDH17 CHD2 CHI3L2 CPA4 CREBBP CSF1R CSF2 CTLA4 CYP2E1 DCN DDR2 DES DIRAS3 DMP1 DNAJC15 DSC2 DSG1 EDNRB EGF EPHA8 EPHX1 ERCC3 EVI2A FANCA FER FGF1 FGF6 FGF7 FGFR4 FGR FOLR1 FRK GABRG3 GFAP GLI2 GLI3 GML GNAS GNG7 HDAC7 HGF HLA-DOA HLA-DOB HLA-DPB1 HLA-DQA2 HOXA5 HSPA2 HTR2A IFNG IKZF1 IL12B IL13 IL18BP IL1A IL1B IL1RN IL2 IL3 IL4 INS ITGA6 ITK JAK3 KLK11 KRT13 KRT5 LCK LCN2 LEFTY2 LIMK1 LMTK1 LRRC32 LRRK1 LTA MAGEL2 MAP3K8 MAPK10 MAPK9 MAS1 MBD2 MC2R MKRN3 MMP1 MMP19 MMP3 MMP8 MMP9 MOS MPO MSH2 MSH3 MST1R MUSK NAT2 NBL1 NID1 NKX3-1 NNAT NTRK1 NUCLEOLIN P2RX7 PADI4 PARP1 PEG3 PIK3R1 PLA2G2A PLAAT1 PLAGL1 PLG PMP22 PRDM2 PRSS50 PSCA PTH1R PTPRH RHOH RIPK1 RUNX3 S100A12 S100A4 SERPINA5 SERPINB2 SERPINB5 SFN SFTPA1 SFTPD SGCE SIN3B SLC14A1 SLC22A2 SLC67A1 SNCG SNRPN SNURF SOD3 SPI1 SRC TFF1 TFF2 TGFB1 TGFB3 THPO TIMP3 TMPRSS4 TNF TNFRSF10C TNFRSF1A TRIM29 TRPM5 UGT1A1 UGT1A7 USP29 WEE1 WNT8B WRN XRCC1 XRCC2 ZIM3
Column: pone.0003294.s014.xls-Hypermethylated_CD34_hESCs_CCL-SYMBOL

Genes (217): ABCA1 ABCB1 ADAMTS12 ADCYAP1 AFDN AGTR1 ALK ALPL APBA1 ASCL1 AXL BCAM BDNF BMP2 BMP3 BMP6 CADM1 CADM4 CALCA CAVIN3 CCKBR CCN2 CCNA1 CCND2 CD40 CD81 CDC25B CDH1 CDH11 CDH13 CDH3 CDKN1C CDKN2A CEBPA CFTR CHFR CHGA COL18A1 COL1A2 CRIP1 CTSL CYP1B1 DAB2 DAPK1 DCC DIO3 DLK1 DLL1 EFNB3 EGFR EGR4 ELK3 EPHA3 EPHA5 EPHA7 EPHA8 EPHB6 EPO ERBB3 ERBB4 ERG ESR1 ESR2 ETV1 EYA4 F2R FABP3 FANCE FES FGF12 FGF2 FGF3 FGF5 FGF8 FGFR1 FGFR2 FLI1 FLT1 FLT3 FLT4 FN1 FRZB FZD7 FZD9 GABRB3 GADD45A GALR1 GAS7 GATA6 GDF10 GFI1 GJB2 GLI3 GNMT GSTM2 HCK HDAC9 HHIP HIC2 HLF HOXA11 HOXA9 HOXB13 HS3ST2 HTR1B ICA1 IGF2 IGFBP2 IGFBP3 IGFBP7 IHH IL17RB IL6 INHA INSR ISL1 ITPR2 JAK3 KCNQ1 KDR KIT LIF LMO1 LOX LRP2 MAF MATK MCAM MCC MLF1 MME MMP2 MT1A MYCN MYH11 MYLK MYOD1 NEFL NGF NGFR NOTCH3 NPR2 NPY NRG1 NTRK2 NTRK3 NTSR1 ONECUT2 OPCML PALM2AKAP2 PAX6 PDE1B PDGFRA PDGFRB PEG10 PENK PLAAT1 PLXDC1 PLXDC2 PODXL POMC PROK2 PTCH2 PTGS2 PTPRO PYCARD RAB32 RAP1A RARA RARB RARRES1 RASGRF1 RBP1 RET RIPK4 ROR2 SCGB3A1 SEMA3B SERPINE1 SEZ6L SFRP1 SGCE SHH SIRPA SLC22A3 SLIT2 SMO SOX1 SOX17 SOX2 SPARC ST6GAL1 TAL1 TCF4 TERT TFAP2C TFPI2 TGFB2 TGFBI THBS1 THY1 TIAM1 TIMP2 TIMP3 TJP1 TJP2 TMEFF1 TMEFF2 TNFRSF10C TP73 TUSC3 TWIST1 VCAN WNT1 WNT2 WNT5A WT1
Column: pone.0003294.s011.xls-A-I-Unnamed_5; pone.0003294.s009.xls-G8-Unnamed_5
Caption: the same genes in embryonic stem cells [5], [12], [16] ( Figure 1 and **Table S3**)  Methylation data, histone marks, and Polycomb occupancy for genes in the four main categories: A-I, A-II, B-I, and B-II. Raw data from the methylation array for each sample are included. The final three columns summarize information about histone marks and Polycomb occupation published elsewhere. In the HK4/K27 methylation column, K4 stands for 3me-lysine 4 of histone H3, while K27 stands for 3me-lysine 27 of histone H3. In the Polycomb occupation column (+) and (−) respectively refer to the presence and absence of the protein SUZ12.(0.89 MB XLS)  Click here for additional data file

Genes (14): ASCL2 DES GUCY2D HTR2A IRAK3 MGMT MOS NPY P2RX7 PENK RASSF1 SCGB3A1 SLC5A8 WNT10B
Column: pone.0003294.s011.xls-B-I-Unnamed_5; pone.0003294.s009.xls-G2-Unnamed_5

Genes (80): ALOX12 ASCL1 ATP10A BDNF BMP4 CALCA CD81 CD9 CDH11 CDH13 COL1A1 COL1A2 CRIP1 CSF3 CTSL DAB2IP DCC DDIT3 DDR1 DSC2 E2F5 EPHA2 EPHA5 EPHB1 ESR1 EYA4 FASTK FGFR3 GABRB3 GDF10 GFI1 GJB2 GP1BB GRB10 GRB7 GSTM2 HCK HIC1 HOXA11 HOXA5 HOXA9 HOXB2 HS3ST2 HTR1B KCNK4 LEFTY2 LIF MATK MFAP4 MMP14 MT1A NEFL NGF NGFR NPR2 OGG1 PDGFRA PDX1 PGF PITX2 PLAT POMC PTCH2 PTHLH PTPN6 RARA RARRES1 RBP1 RIPK3 SERPINA5 SH3BP2 SPARC SPP1 TAL1 TBX1 TEK TGFBI TMEFF1 TNK1 ZMYND10
Column: pone.0003294.s011.xls-A-II-Unnamed_5; pone.0003294.s009.xls-G9-Unnamed_5

Genes (84): ACVR1 ADGRE3 AFF3 AIM2 ALPL AOC3 ASB4 B3GALT5 BCR CALCA CCL3 CD2 CD34 CD40 CD86 CEACAM1 CSF1R CSF3 CSF3R DLC1 ERCC3 ERN1 EVI2A F2R FGF1 FRK FZD9 GFAP GSTM1 HDAC7 HGF HIC1 HLA-DPA1 HPN IFNGR2 IGFBP1 IL10 IL16 IL18BP JAK3 LAT LCN2 LMO2 LTA LTB4R MMP9 MPL MST1R NAT2 NOD2 NOTCH4 NTRK1 OSM PADI4 PDX1 PECAM1 PLAAT1 PLSCR3 PRSS50 PSCA PYCARD RARA RASSF1 RHOH RUNX3 S100A4 SEPTIN5 SLC5A5 SLC67A1 SNCG SPI1 STAT5A SYK TGFB3 TIE1 TM7SF3 TNFRSF1A TNFSF8 TRIP6 TSC2 VAV1 WNT10B ZAP70 ZNF264
Column: pone.0003294.s011.xls-B-II-Unnamed_5

Genes (9): ASCL2 GUCY2D HTR2A IRAK3 MGMT MOS NPY PENK SLC5A8
Column: pone.0003294.s010.xls-B-I_methylation_0_8-Unnamed_5
Caption: in some of the hESCs analyzed (array signal>0.8) in≥25% (2/8) of the hESCs) ( **Table S2**)  List of genes identified as being hypermethylated in hESCs using different classification thresholds than that used in Table S1.(0.32 MB XLS)  Click here for additional data file

Genes (65): ACVR1 ADGRE3 AFF3 AIM2 ALPL ASB4 BCR CCL3 CD2 CD34 CD86 CEACAM1 CSF1R CSF3 CSF3R DLC1 ERCC3 ERN1 EVI2A FGF1 FRK GFAP GSTM1 HDAC7 HLA-DPA1 HPN IFNGR2 IGFBP1 IL10 IL16 IL18BP JAK3 LAT LCN2 LMO2 LTA LTB4R MMP9 MPL NAT2 NOD2 OSM PADI4 PECAM1 PLAAT1 PRSS50 PSCA PYCARD RUNX3 S100A4 SEPTIN5 SLC5A5 SLC67A1 SNCG SPI1 STAT5A TGFB3 TIE1 TM7SF3 TNFRSF1A TNFSF8 TRIP6 VAV1 WNT10B ZAP70
Column: pone.0003294.s010.xls-B-II_in_at_least_6_hESC_lines-Unnamed_5

Genes (67): ACVR1 ADGRE3 AFF3 AIM2 ASB4 BCR CALCA CCL3 CD2 CD34 CD86 CEACAM1 CSF1R CSF3 CSF3R DLC1 ERCC3 ERN1 EVI2A FGF1 FRK GSTM1 HDAC7 HIC1 HLA-DPA1 HPN IFNGR2 IGFBP1 IL10 IL16 IL18BP JAK3 LAT LCN2 LMO2 LTA LTB4R MMP9 MPL NAT2 NOD2 NTRK1 OSM PADI4 PECAM1 PLAAT1 PRSS50 PSCA PYCARD RUNX3 S100A4 SEPTIN5 SLC5A5 SLC67A1 SNCG SPI1 STAT5A TGFB3 TIE1 TM7SF3 TNFRSF1A TNFSF8 TRIP6 VAV1 WNT10B ZAP70 ZNF264
Column: pone.0003294.s010.xls-B-II_methylation_0_8-Unnamed_5

Genes (294): ABCB4 ABCC2 ACTG2 ACVR1 ADGRE3 ADGRF5 AFF3 AFP AGXT AIM2 ALPL AOC3 APBA2 APOA1 APOC1 APOC2 ARHGAP9 ARHGDIB ASB4 ASCL2 ATP10A AXIN1 B3GALT5 BCL2A1 BCR BLK BMPR1A BRCA1 C4B CALCA CASP10 CASP8 CCKAR CCL3 CD1A CD2 CD34 CD40 CD86 CDH17 CEACAM1 CHD2 CHI3L2 CLDN4 COMT CPA4 CREBBP CRK CSF1R CSF2 CSF3 CSF3R CTLA4 CTSD CXCL8 CXCL9 CYP2E1 DCN DDB2 DDR2 DES DIRAS3 DLC1 DMP1 DNAJC15 DSC2 DSG1 EDNRB EGF ELL EPHA8 EPHX1 ERCC3 ERN1 EVI2A F2R FANCA FAS FER FGF1 FGF6 FGF7 FGFR4 FGR FOLR1 FRK FZD9 GABRA5 GABRG3 GFAP GLI2 GLI3 GML GNAS GNG7 GPATCH3 GSTM1 GUCY2D HDAC1 HDAC7 HGF HIC1 HLA-DOA HLA-DOB HLA-DPA1 HLA-DPB1 HLA-DQA2 HLA-DRA HOXA5 HPN HSPA2 HTR2A IAPP ICAM1 IFNG IFNGR2 IGF1 IGFBP1 IKZF1 IL10 IL12B IL13 IL16 IL18BP IL1A IL1B IL1RN IL2 IL3 IL4 INS IRAK3 ITGA6 ITK JAK3 KLK10 KLK11 KRT1 KRT13 KRT5 LAT LCK LCN2 LEFTY2 LIMK1 LMO2 LMTK1 LRRC32 LRRK1 LTA LTB4R MAD2L1 MAGEL2 MAP2K6 MAP3K8 MAPK10 MAPK4 MAPK9 MAS1 MBD2 MC2R MEST MGMT MKRN3 MMP1 MMP19 MMP3 MMP7 MMP8 MMP9 MOS MPL MPO MSH2 MSH3 MST1R MUSK MXI1 NAT2 NBL1 NDN NFKB1 NID1 NKX3-1 NNAT NOD2 NOS2 NOS3 NOTCH4 NPY NTRK1 NUCLEOLIN OSM P2RX7 PADI4 PARP1 PDX1 PECAM1 PEG3 PENK PGR PI3 PIK3R1 PLA2G2A PLAAT1 PLAGL1 PLG PLSCR3 PMP22 PPARG PRDM2 PROM1 PRSS1 PRSS50 PSCA PTH1R PTK6 PTPRH PXN PYCARD RAN RARA RASSF1 RHOH RIPK1 RUNX3 RYK S100A12 S100A2 S100A4 SCGB3A1 SERPINA5 SERPINB2 SERPINB5 SERPINE1 SFN SFTPA1 SFTPB SFTPC SFTPD SGCE SIN3B SLC14A1 SLC22A2 SLC22A3 SLC5A5 SLC5A8 SLC67A1 SNCG SNRPN SNURF SOD3 SPDEF SPI1 SRC STAT5A SYK TDG TEK TFF1 TFF2 TGFB1 TGFB3 THBS2 THPO TIE1 TIMP3 TM7SF3 TMPRSS4 TNF TNFRSF10C TNFRSF1A TNFSF10 TNFSF8 TRIM29 TRIP6 TRPM5 TSC2 UGT1A1 UGT1A7 USP29 VAMP8 VAV1 WEE1 WNT10B WNT8B WRN XRCC1 XRCC2 ZAP70 ZIM2 ZIM3 ZNF264 ZP3
Column: pone.0003294.s009.xls-Sheet1-Unnamed_5
Caption: its corresponding group (hESC, NPT, or CCL) ( Figure 1A , and see Figure **S1**)  List of genes belonging to each group defined in Supplementary Table 1.(1.20 MB XLS)  Click here for additional data file

Genes (244): ABCB4 ABCC2 ACTG2 ACVR1 ADGRE3 ADGRF5 AFF3 AFP AGXT AIM2 ALPL AOC3 APBA2 APOA1 APOC2 ARHGAP9 ASB4 ASCL2 AXIN1 B3GALT5 BCL2A1 BCR BLK C4B CALCA CCKAR CCL3 CD1A CD2 CD34 CD40 CD86 CDH17 CEACAM1 CHD2 CHI3L2 CPA4 CREBBP CSF1R CSF2 CSF3 CSF3R CTLA4 CYP2E1 DCN DDR2 DES DIRAS3 DLC1 DMP1 DNAJC15 DSC2 DSG1 EDNRB EGF EPHA8 EPHX1 ERCC3 ERN1 EVI2A F2R FANCA FER FGF1 FGF6 FGF7 FGFR4 FGR FOLR1 FRK FZD9 GABRG3 GFAP GLI2 GLI3 GML GNAS GNG7 GPATCH3 GSTM1 GUCY2D HDAC7 HGF HIC1 HLA-DOA HLA-DOB HLA-DPA1 HLA-DPB1 HLA-DQA2 HOXA5 HPN HSPA2 HTR2A IFNG IFNGR2 IGFBP1 IKZF1 IL10 IL12B IL13 IL16 IL18BP IL1A IL1B IL1RN IL2 IL3 IL4 INS IRAK3 ITGA6 ITK JAK3 KLK11 KRT13 KRT5 LAT LCK LCN2 LEFTY2 LIMK1 LMO2 LMTK1 LRRC32 LRRK1 LTA LTB4R MAGEL2 MAP3K8 MAPK10 MAPK9 MAS1 MBD2 MC2R MGMT MKRN3 MMP1 MMP19 MMP3 MMP7 MMP8 MMP9 MOS MPL MPO MSH2 MSH3 MST1R MUSK MXI1 NAT2 NBL1 NDN NID1 NKX3-1 NNAT NOD2 NOTCH4 NPY NTRK1 NUCLEOLIN OSM P2RX7 PADI4 PARP1 PDX1 PECAM1 PEG3 PENK PIK3R1 PLA2G2A PLAAT1 PLAGL1 PLG PLSCR3 PMP22 PPARG PRDM2 PRSS50 PSCA PTH1R PTPRH PYCARD RARA RASSF1 RHOH RIPK1 RUNX3 S100A12 S100A4 SCGB3A1 SERPINA5 SERPINB2 SERPINB5 SFN SFTPA1 SFTPD SGCE SIN3B SLC14A1 SLC22A2 SLC22A3 SLC5A5 SLC5A8 SLC67A1 SNCG SNRPN SNURF SOD3 SPI1 SRC STAT5A SYK TFF1 TFF2 TGFB1 TGFB3 THPO TIE1 TIMP3 TM7SF3 TMPRSS4 TNF TNFRSF10C TNFRSF1A TNFSF8 TRIM29 TRIP6 TRPM5 TSC2 UGT1A1 UGT1A7 USP29 VAV1 WEE1 WNT10B WNT8B WRN XRCC1 XRCC2 ZAP70 ZIM2 ZIM3 ZNF264
Column: pone.0003294.s009.xls-Sheet2-Unnamed_5

Genes (117): ABCB4 ABCC2 ACTG2 ADGRF5 AFF3 AFP AGXT AIM2 APBA2 ARHGAP9 B3GALT5 BCL2A1 BLK C4B CCL3 CD1A CDH17 CHD2 CPA4 CREBBP CSF2 CYP2E1 DCN DIRAS3 DMP1 DSC2 DSG1 EDNRB EGF EPHX1 FANCA FER FGF7 FGFR4 FGR FOLR1 GABRG3 GFAP GLI2 GLI3 GML GNAS GNG7 HGF HLA-DOB HLA-DPB1 HSPA2 IKZF1 IL12B IL13 IL1A IL1B IL1RN IL2 IL3 IL4 INS ITGA6 KLK11 KRT13 KRT5 LRRC32 LRRK1 MAGEL2 MAPK9 MAS1 MC2R MKRN3 MMP1 MMP19 MMP9 MSH2 MSH3 NID1 NKX3-1 NNAT NUCLEOLIN PLA2G2A PLAGL1 PLG PMP22 PRDM2 PSCA PTH1R PTPRH RHOH RIPK1 S100A12 S100A4 SERPINA5 SERPINB2 SERPINB5 SFN SFTPA1 SFTPD SIN3B SLC22A2 SLC67A1 SNRPN SPI1 SRC TFF2 TGFB1 THPO TIMP3 TMPRSS4 TNF TNFRSF10C TRIM29 TRPM5 UGT1A1 UGT1A7 USP29 WNT8B XRCC1 XRCC2 ZIM3
Column: pone.0003294.s009.xls-G1-Unnamed_5

Genes (83): ACVR1 ADGRE3 AFF3 AIM2 ALPL AOC3 ASB4 B3GALT5 BCR CALCA CCL3 CD2 CD34 CD40 CD86 CEACAM1 CSF1R CSF3 CSF3R DLC1 ERCC3 ERN1 EVI2A F2R FGF1 FRK FZD9 GFAP GSTM1 HDAC7 HGF HIC1 HLA-DPA1 HPN IFNGR2 IGFBP1 IL10 IL16 IL18BP JAK3 LAT LCN2 LMO2 LTA LTB4R MMP9 MPL MST1R NAT2 NOD2 NOTCH4 NTRK1 OSM PADI4 PDX1 PECAM1 PLAAT1 PLSCR3 PRSS50 PSCA PYCARD RARA RASSF1 RHOH RUNX3 S100A4 SLC5A5 SLC67A1 SNCG SPI1 STAT5A SYK TGFB3 TIE1 TM7SF3 TNFRSF1A TNFSF8 TRIP6 TSC2 VAV1 WNT10B ZAP70 ZNF264
Column: pone.0003294.s009.xls-G3-Unnamed_5

Genes (78): ADGRE3 APOC1 ARHGDIB ATP10A BLK BMPR1A BRCA1 CASP10 CASP8 CLDN4 COMT CPA4 CRK CTLA4 CTSD CXCL8 CXCL9 DDB2 DLC1 ELL EPHX1 FAS FRK GABRA5 GABRG3 HDAC1 HLA-DPA1 HLA-DPB1 HLA-DRA IAPP ICAM1 IFNG IGF1 IL16 IL1B ITK KLK10 KLK11 KRT1 MAD2L1 MAP2K6 MAPK4 MC2R MEST MPO MSH3 NBL1 NDN NFKB1 NOD2 NOS2 NOS3 NOTCH4 PADI4 PGR PI3 PLA2G2A PROM1 PRSS1 PTK6 PTPRH PXN RAN RYK S100A2 SERPINE1 SFTPB SFTPC SPDEF SPI1 TDG TEK THBS2 TNFSF10 TRIM29 VAMP8 WNT8B ZP3
Column: pone.0003294.s009.xls-Sheet6-Unnamed_5

Genes (13): APOC1 CLDN4 CTLA4 CXCL9 GABRA5 GABRG3 IAPP NDN NOS2 NOS3 PGR PRSS1 TRIM29
Column: pone.0003294.s009.xls-G4-Unnamed_5

Genes (10): COMT DDB2 FAS HLA-DRA ICAM1 MAP2K6 NFKB1 PXN RYK ZP3
Column: pone.0003294.s009.xls-G5-Unnamed_5

Genes (31): ADGRE3 ARHGDIB BRCA1 CASP10 CASP8 CPA4 CRK CTSD CXCL8 ELL EPHX1 HDAC1 HLA-DPA1 HLA-DPB1 IGF1 KLK10 MC2R MEST MPO NOD2 PI3 PTK6 PTPRH S100A2 SERPINE1 SPDEF SPI1 TEK THBS2 TNFSF10 VAMP8
Column: pone.0003294.s009.xls-G6-Unnamed_5

Genes (532): ABCA1 ABCB1 ABCC5 ABCG2 ABL1 ABL2 ABO ACVR1 ACVR1B ACVR1C ACVR2B ADAMTS12 ADCYAP1 AFDN AGTR1 AHR AKT1 ALK ALOX12 ALPL APBA1 APC APOA1 APP AREG ARNT ASCL1 ATP10A AXL BAX BCAM BCL2L2 BCL3 BCL6 BDNF BIRC5 BMP2 BMP3 BMP4 BMP6 BMPR1A BMPR2 BSG CADM1 CADM4 CALCA CAPG CASP2 CASP3 CASP6 CAV1 CAV2 CAVIN3 CCKBR CCN2 CCNA1 CCNC CCND1 CCND2 CCND3 CCNE1 CCR5 CD34 CD40 CD44 CD81 CD82 CD9 CDC25B CDH1 CDH11 CDH13 CDH3 CDK10 CDK2 CDK6 CDKN1A CDKN1B CDKN1C CDKN2A CDKN2B CEBPA CFTR CHFR CHGA CLK1 COL18A1 COL1A1 COL1A2 COL4A3 COL6A1 COPG2 CPNE1 CREB1 CRIP1 CRIPTO CSF1 CSF1R CSF3 CSK CSTB CTNNA1 CTNNB1 CTSH CTSL CTTN CYP1A1 CYP1B1 DAB2 DAB2IP DAPK1 DCC DDIT3 DDR1 DHCR24 DIO3 DLK1 DLL1 DNAJC15 DNMT1 DNMT3B DSC2 DSP DST DUSP4 E2F3 E2F5 EDN1 EFNA1 EFNB3 EGFR EGR4 EIF2AK2 ELK3 ENC1 EPHA1 EPHA2 EPHA3 EPHA5 EPHA7 EPHA8 EPHB1 EPHB2 EPHB3 EPHB4 EPHB6 EPM2A EPO EPS8 ERBB2 ERBB3 ERBB4 ERCC1 ERCC6 ERG ERGIC3 ESR1 ESR2 ETS1 ETS2 ETV1 ETV6 EXT1 EYA4 F2R FABP3 FANCE FANCF FANCG FAS FASTK FER FES FGF12 FGF2 FGF3 FGF5 FGF8 FGF9 FGFR1 FGFR2 FGFR3 FHIT FLI1 FLT1 FLT3 FLT4 FN1 FOSL2 FRZB FYN FZD7 FZD9 GABRB3 GADD45A GALR1 GAS1 GAS7 GATA6 GDF10 GFI1 GJB2 GLI3 GNAS GNMT GP1BB GPX1 GPX3 GRB10 GRB7 GSTM2 GSTP1 GUCY2D HBEGF HCK HDAC11 HDAC5 HDAC9 HFE HHIP HIC1 HIC2 HIF1A HLA-DOA HLA-DQA2 HLA-DRA HLA-F HLF HLTF HOXA11 HOXA5 HOXA9 HOXB13 HOXB2 HOXC6 HPSE HS3ST2 HSD17B12 HTR1B ICA1 ICAM1 ID1 IFNGR1 IFNGR2 IGF1R IGF2 IGF2R IGFBP2 IGFBP3 IGFBP5 IGFBP6 IGFBP7 IHH IL11 IL12A IL12B IL17RB IL6 IMPACT INHA INSR IRF5 IRF7 ISL1 ITGA2 ITGA6 ITGB1 ITGB4 ITPR2 ITPR3 JAG1 JAG2 JAK2 JAK3 JUNB KCNK4 KCNQ1 KDR KDSR KIT KLF5 KRAS LAMB1 LAMC1 LEFTY2 LIF LIG3 LIG4 LMO1 LMTK2 LOX LRP2 LRRC32 LRRK1 LYN MAF MALT1 MAP2K6 MAP3K1 MAP3K9 MAPK12 MAPK14 MATK MCAM MCC MCM2 MCM6 MECOM MEST MET MFAP4 MGMT MLF1 MLH1 MLH3 MLLT3 MLLT6 MME MMP10 MMP14 MMP2 MMP7 MMP9 MOS MPL MST1R MT1A MTA1 MUC1 MXI1 MYB MYBL2 MYCL MYCN MYH11 MYLK MYOD1 NEFL NEO1 NES NEU1 NFKB1 NFKB2 NGF NGFR NKX3-1 NOTCH1 NOTCH2 NOTCH3 NPR2 NPY NQO1 NR2F6 NRAS NRG1 NTRK2 NTRK3 NTSR1 NUCLEOLIN OAT ODC1 OGG1 ONECUT2 OPCML PALM2AKAP2 PARM1 PAX6 PCDH1 PDE1B PDGFA PDGFB PDGFRA PDGFRB PDX1 PEG10 PENK PGF PHLDA2 PITX2 PKD2 PLAAT1 PLAT PLAU PLAUR PLXDC1 PLXDC2 PODXL POMC PPARD PPARG PPAT PPP2R1B PRKAR1A PROK2 PRSS8 PSIP1 PTCH1 PTCH2 PTEN PTGS1 PTGS2 PTH1R PTHLH PTK2 PTK2B PTK7 PTPN6 PTPRF PTPRG PTPRO PURA PYCARD RAB32 RAD50 RAD54B RAF1 RAP1A RARA RARB RARRES1 RASA1 RASGRF1 RBL2 RBP1 RET RHOC RIPK2 RIPK3 RIPK4 ROR1 ROR2 RRAS RUNX1T1 SCGB3A1 SEMA3A SEMA3B SEMA3C SEMA3F SERPINA5 SERPINE1 SEZ6L SFN SFRP1 SGCE SH3BP2 SHB SHH SIRPA SKI SLC22A3 SLIT2 SMAD2 SMAD4 SMARCA4 SMARCB1 SMO SNRPN SNURF SOX1 SOX17 SOX2 SPARC SPDEF SPP1 ST6GAL1 STK11 SYK TAL1 TBX1 TCF4 TCF7L2 TEK TERT TES TESK2 TFAP2C TFDP1 TFPI2 TFRC TGFA TGFB2 TGFBI TGFBR3 THBS1 THBS2 THY1 TIAM1 TIMP2 TIMP3 TJP1 TJP2 TK1 TMEFF1 TMEFF2 TMEM63A TNC TNF TNFRSF10A TNFRSF10B TNFRSF10C TNFRSF10D TNFRSF1B TNFSF10 TNK1 TP73 TRAF4 TRDMT1 TRIP6 TSG101 TUBB3 TUSC3 TWIST1 TYK2 TYRO3 UBA52 UNG VAMP8 VAV2 VCAN VEGFB VIM WNT1 WNT2 WNT2B WNT5A WRN WT1 XPC YES1 ZMYND10 ZNF215 ZNF264
Column: pone.0003294.s009.xls-Sheet10-Unnamed_5

Genes (270): ABCA1 ABCB1 ACVR1 ADAMTS12 ADCYAP1 AFDN AGTR1 ALK ALOX12 ALPL APBA1 APOA1 ASCL1 ATP10A AXL BCAM BDNF BMP2 BMP3 BMP4 BMP6 CADM1 CADM4 CALCA CAVIN3 CCKBR CCN2 CCNA1 CCND2 CD40 CD81 CD9 CDC25B CDH1 CDH11 CDH13 CDH3 CDKN1C CDKN2A CEBPA CFTR CHFR CHGA COL18A1 COL1A1 COL1A2 CRIP1 CRIPTO CSF1R CSF3 CTSL CYP1B1 DAB2 DAB2IP DAPK1 DCC DDIT3 DDR1 DIO3 DLK1 DLL1 DSC2 E2F5 EFNB3 EGFR EGR4 ELK3 EPHA2 EPHA3 EPHA5 EPHA7 EPHA8 EPHB1 EPHB6 EPO ERBB3 ERBB4 ERG ESR1 ESR2 ETV1 EYA4 F2R FABP3 FANCE FASTK FES FGF12 FGF2 FGF3 FGF5 FGF8 FGFR1 FGFR2 FGFR3 FLI1 FLT1 FLT3 FLT4 FN1 FRZB FZD7 FZD9 GABRB3 GADD45A GALR1 GAS7 GATA6 GDF10 GFI1 GJB2 GLI3 GNAS GNMT GP1BB GRB10 GRB7 GSTM2 HCK HDAC9 HHIP HIC1 HIC2 HLA-DQA2 HLF HOXA11 HOXA5 HOXA9 HOXB13 HOXB2 HS3ST2 HTR1B ICA1 IGF2 IGFBP2 IGFBP3 IGFBP7 IHH IL12B IL17RB IL6 INHA INSR ISL1 ITPR2 JAK3 KCNK4 KCNQ1 KDR KIT LEFTY2 LIF LMO1 LOX LRP2 LRRK1 MAF MATK MCAM MCC MFAP4 MLF1 MME MMP14 MMP2 MT1A MYCN MYH11 MYLK MYOD1 NEFL NGF NGFR NOTCH3 NPR2 NPY NRG1 NTRK2 NTRK3 NTSR1 OGG1 ONECUT2 OPCML PALM2AKAP2 PAX6 PDE1B PDGFB PDGFRA PDGFRB PDX1 PEG10 PENK PGF PITX2 PLAAT1 PLAT PLXDC1 PLXDC2 PODXL POMC PROK2 PRSS8 PTCH2 PTGS2 PTHLH PTPN6 PTPRO PYCARD RAB32 RAP1A RARA RARB RARRES1 RASGRF1 RBP1 RET RIPK3 RIPK4 ROR2 SCGB3A1 SEMA3B SERPINA5 SERPINE1 SEZ6L SFRP1 SGCE SH3BP2 SHH SIRPA SLC22A3 SLIT2 SMO SNRPN SNURF SOX1 SOX17 SOX2 SPARC SPP1 ST6GAL1 TAL1 TBX1 TCF4 TEK TERT TFAP2C TFPI2 TGFB2 TGFBI THBS1 THY1 TIAM1 TIMP2 TIMP3 TJP1 TJP2 TMEFF1 TMEFF2 TNFRSF10C TNK1 TP73 TRDMT1 TUSC3 TWIST1 VCAN WNT1 WNT2 WNT5A WT1 ZMYND10
Column: pone.0003294.s009.xls-Sheet11-Unnamed_5

Genes (338): ABCC5 ABCG2 ABL1 ABL2 ABO ACVR1B ACVR1C ACVR2B ADCYAP1 AHR AKT1 APBA1 APC APP AREG ARNT AXL BAX BCAM BCL2L2 BCL3 BCL6 BIRC5 BMPR1A BMPR2 BSG CADM4 CAPG CASP2 CASP3 CASP6 CAV1 CAV2 CAVIN3 CCNC CCND1 CCND3 CCNE1 CCR5 CD34 CD44 CD82 CD9 CDC25B CDH3 CDK10 CDK2 CDK6 CDKN1A CDKN1B CDKN1C CDKN2A CDKN2B CFTR CLK1 COL4A3 COL6A1 COPG2 CPNE1 CREB1 CRIPTO CSF1 CSK CSTB CTNNA1 CTNNB1 CTSH CTTN CYP1A1 DAB2 DAB2IP DDR1 DHCR24 DLL1 DNAJC15 DNMT1 DNMT3B DSP DST DUSP4 E2F3 EDN1 EFNA1 EGFR EGR4 EIF2AK2 ENC1 EPHA1 EPHA2 EPHB1 EPHB2 EPHB3 EPHB4 EPHB6 EPM2A EPO EPS8 ERBB2 ERBB3 ERCC1 ERCC6 ERGIC3 ETS1 ETS2 ETV6 EXT1 FANCF FANCG FAS FASTK FER FGF12 FGF9 FGFR1 FGFR3 FHIT FOSL2 FYN FZD9 GAS1 GATA6 GPX1 GPX3 GRB10 GRB7 GSTP1 GUCY2D HBEGF HDAC11 HDAC5 HFE HHIP HIC1 HIC2 HIF1A HLA-DOA HLA-DRA HLA-F HLTF HOXA11 HOXA9 HOXC6 HPSE HSD17B12 ICA1 ICAM1 ID1 IFNGR1 IFNGR2 IGF1R IGF2 IGF2R IGFBP5 IGFBP6 IL11 IL12A IL17RB IL6 IMPACT INSR IRF5 IRF7 ITGA2 ITGA6 ITGB1 ITGB4 ITPR3 JAG1 JAG2 JAK2 JUNB KDSR KLF5 KRAS LAMB1 LAMC1 LIG3 LIG4 LMO1 LMTK2 LRRC32 LYN MAF MALT1 MAP2K6 MAP3K1 MAP3K9 MAPK12 MAPK14 MCM2 MCM6 MECOM MEST MET MGMT MLH1 MLH3 MLLT3 MLLT6 MMP10 MMP7 MMP9 MOS MPL MST1R MTA1 MUC1 MXI1 MYB MYBL2 MYCL MYCN NEO1 NES NEU1 NFKB1 NFKB2 NKX3-1 NOTCH1 NOTCH2 NQO1 NR2F6 NRAS NUCLEOLIN OAT ODC1 ONECUT2 OPCML PARM1 PAX6 PCDH1 PDGFA PDGFB PGF PHLDA2 PITX2 PKD2 PLAU PLAUR PPARD PPARG PPAT PPP2R1B PRKAR1A PSIP1 PTCH1 PTEN PTGS1 PTGS2 PTH1R PTK2 PTK2B PTK7 PTPN6 PTPRF PTPRG PTPRO PURA PYCARD RAD50 RAD54B RAF1 RARRES1 RASA1 RASGRF1 RBL2 RET RHOC RIPK2 RIPK4 ROR1 RRAS RUNX1T1 SEMA3A SEMA3B SEMA3C SEMA3F SFN SH3BP2 SHB SHH SKI SLC22A3 SMAD2 SMAD4 SMARCA4 SMARCB1 SPDEF SPP1 ST6GAL1 STK11 SYK TCF7L2 TERT TES TESK2 TFDP1 TFPI2 TFRC TGFA TGFB2 TGFBR3 THBS2 TIMP2 TK1 TMEFF2 TMEM63A TNC TNF TNFRSF10A TNFRSF10B TNFRSF10D TNFRSF1B TNFSF10 TNK1 TP73 TRAF4 TRIP6 TSG101 TUBB3 TYK2 TYRO3 UBA52 UNG VAMP8 VAV2 VEGFB VIM WNT1 WNT2 WNT2B WNT5A WRN XPC YES1 ZMYND10 ZNF215 ZNF264
Column: pone.0003294.s009.xls-Sheet15-Unnamed_5

Genes (302): ABCC5 ABCG2 ABL1 ABL2 ABO ACVR1B ACVR1C ACVR2B ADCYAP1 AHR AKT1 APBA1 APC APP AREG ARNT BCAM BCL2L2 BCL3 BCL6 BIRC5 BMPR1A BMPR2 BSG CADM4 CASP2 CASP3 CASP6 CAV1 CAV2 CCNC CCND1 CCND3 CCNE1 CCR5 CD34 CD44 CD9 CDC25B CDH3 CDK10 CDK2 CDK6 CDKN1A CDKN1B CDKN1C CDKN2A CDKN2B CFTR CLK1 COL4A3 COL6A1 COPG2 CPNE1 CSF1 CSK CSTB CTNNA1 CTNNB1 CTSH CTTN CYP1A1 DAB2 DAB2IP DDR1 DHCR24 DLL1 DNAJC15 DNMT1 DNMT3B DSP DST DUSP4 E2F3 EDN1 EFNA1 EGFR EGR4 EIF2AK2 ENC1 EPHA1 EPHB1 EPHB2 EPHB3 EPHB4 EPHB6 EPM2A EPO EPS8 ERBB2 ERBB3 ERCC1 ERCC6 ERGIC3 ETS1 ETS2 ETV6 EXT1 FANCF FANCG FAS FASTK FER FGF12 FGF9 FGFR1 FGFR3 FHIT FYN FZD9 GAS1 GATA6 GPX1 GPX3 GRB10 GSTP1 GUCY2D HBEGF HDAC11 HDAC5 HFE HHIP HIC1 HIC2 HIF1A HLA-DOA HLA-F HLTF HOXA11 HOXA9 HOXC6 HPSE HSD17B12 ICA1 ICAM1 ID1 IFNGR1 IFNGR2 IGF1R IGF2 IGF2R IGFBP5 IGFBP6 IL11 IL12A IL17RB IMPACT IRF5 IRF7 ITGA2 ITGA6 ITGB1 ITGB4 ITPR3 JAG1 JAG2 JAK2 JUNB KDSR KLF5 KRAS LAMB1 LAMC1 LIG4 LMO1 LRRC32 LYN MAF MALT1 MAP2K6 MAP3K1 MAP3K9 MAPK12 MAPK14 MCM2 MCM6 MECOM MGMT MLH1 MLH3 MLLT3 MLLT6 MMP9 MOS MTA1 MXI1 MYB MYBL2 MYCL MYCN NEO1 NES NEU1 NFKB1 NFKB2 NKX3-1 NOTCH1 NOTCH2 NQO1 NR2F6 NRAS NUCLEOLIN OAT ODC1 ONECUT2 OPCML PARM1 PAX6 PCDH1 PDGFA PDGFB PGF PHLDA2 PITX2 PKD2 PLAU PLAUR PPARD PPARG PPAT PPP2R1B PRKAR1A PSIP1 PTCH1 PTEN PTGS1 PTGS2 PTK2 PTK2B PTK7 PTPRF PTPRG PTPRO PURA RAD54B RAF1 RARRES1 RASA1 RASGRF1 RBL2 RET RHOC RIPK2 RIPK4 ROR1 RRAS SEMA3A SEMA3B SEMA3C SEMA3F SH3BP2 SHB SHH SKI SMAD2 SMAD4 SMARCA4 ST6GAL1 STK11 SYK TCF7L2 TERT TES TESK2 TFPI2 TFRC TGFA TGFB2 TGFBR3 THBS2 TIMP2 TK1 TMEFF2 TMEM63A TNC TNFRSF10A TNFRSF10B TNFRSF10D TNFRSF1B TNFSF10 TNK1 TP73 TRAF4 TRIP6 TSG101 TUBB3 TYK2 TYRO3 UBA52 UNG VAV2 VEGFB VIM WNT1 WNT2 WNT2B WNT5A WRN YES1 ZMYND10 ZNF215 ZNF264
Column: pone.0003294.s009.xls-G11-Unnamed_5

Genes (48): APC AXL BAX BCL2L2 CAPG CAVIN3 CD82 CDK10 CREB1 CRIPTO DAB2IP DHCR24 EPHA1 EPHA2 FGF9 FOSL2 GRB7 HLA-DRA HOXC6 IGFBP5 IGFBP6 IL6 INSR KRAS LIG3 MAP3K1 MEST MET MMP10 MMP7 MST1R MUC1 PHLDA2 PTPN6 PYCARD RAD50 RUNX1T1 SEMA3A SEMA3C SFN SLC22A3 SMARCB1 SPDEF SPP1 TNF TNFRSF10D VAMP8 ZNF215
Column: pone.0003294.s009.xls-G12-Unnamed_5

Paper: PMC2546447
